Paper: PMC13621211
Gene lists read by software from the paper's tables and supplementary files (Rummagene). Names were converted to human gene symbols, whatever the organism studied; row order is not kept.

Column: CC-OLF-D6CC04076D-s001.pdf-8-C1
Genes (9): C12orf57, C1S, C4A, MIEN1, NUCLEOLIN, POLR3F, POLR3H, SUPT20H, TBL1XR1
